Paper: PMC11686130
Gene lists read by software from the paper's tables and supplementary files (Rummagene). Names were converted to human gene symbols, whatever the organism studied; row order is not kept.

Column: 41598_2024_Article_82974.nxml-Table_3-Tasks
Genes (6): ESD ARID1A DNTT ARSD ABCD1 TERT
